Paper: PMC6763198
Source: Rummagene, which extracts columns of genes from supplementary tables. Genes are given as human symbols even where the study used another organism, and not in the table's order.

Column: pone.0222954.s020.docx-0-Symbol
Caption: S14 and **S15**  List of differential expressed genes in adipose tissue between cows with SNEB (severe negative energy balance) and cows with MNEB (moderate negative energy balance) at 16 weeks peripartum, highlighted as biomarkers with IPA and their links with reproductive parameters.(DOCX)  Click here for additional data file
Genes (78): ACSL1, ADAM9, AMH, ANGPT1, ANPEP, B2M, B4GALT1, BMP7, CASP8, CCND1, CCR5, CD68, CHI3L1, CPT1A, CPT2, CRIM1, CSF1R, CTSD, CYP3A4, DSC2, ENG, EPHA2, ERBB3, ESR1, EZR, F5, FCN1, FGF1, FLNB, GGT1, GNA12, GPRC5C, HSPA4, ICAM1, IGF1, IL2RG, IL6R, ITGA3, ITGAM, KLK10, L1CAM, LCP1, LGALS3, LIPA, LMCD1, LYZ, MYLK, NCF1, NFE2L2, NOS3, NR4A1, NT5C, PC, PLIN2, PRKCQ, PTGDS, PTGER4, PTPRC, SCARB2, SDC1, SLC2A4, SMARCB1, SOCS3, SOX10, SPN, SPP1, SYK, TAGLN, THRSP, TLR2, TMSB4X, TNC, TNFRSF11B, TPM2, UBAC1, VASP, VCL, VWF

Column: pone.0222954.s011.docx-0-S6_Table_Genes_differentially_expressed_in_SNEB_animals_at_1_WKPP_as_compared_to_-4WKPP
Caption: **S6 Table**  Genes differentially expressed in SNEB animals at 1 WKPP as compared to -4WKPP.(DOCX)  Click here for additional data file
Genes (181): ABCA1, ACACA, ACADSB, ACAT2, ACER3, ACLY, ACSL1, ADAMTS5, ADAMTS6, ADIG, ADM, ADRB2, AGPAT2, ALDH1L1, ANPEP, APOA1, APOLD1, AQP7, AR, ARVCF, ASGR1, ASPN, ATF5, ATP5MC3, B3GALNT1, BCAT2, BCHE, BCL6, BGN, BMPER, BNIP3, BSG, BTNL9, CACNA1G, CALU, CCDC3, CCDC88A, CCN5, CD163, CD5L, CDC42EP4, CDKN1A, CIDEA, CMKLR2, COL27A1, COLQ, CSF1, CYB5A, CYP4V2, DAGLA, DBI, DECR1, DHCR24, DIRAS2, DNAH2, DPT, DSC1, DSG1, EBP, EIF4EBP1, ELOVL5, ELOVL6, EPDR1, ETNPPL, EXTL1, FABP4, FASN, FDFT1, FGF7, FITM2, FKBP14, FOSL2, GALNT15, GLYCTK, GPAM, GPD1, GPT2, GPX3, GSTT2, HACD2, HCAR1, HEPHL1, HEY1, HMCN1, HMGCS1, HOOK2, HSD17B12, ICAM3, IDI1, IGFBP3, IL6R, INHBB, INSIG1, KCNJ15, KCNK12, KLF11, KLHL31, KRTAP11-1, LAMB1, LDHB, LDLR, LEP, LIN7A, LOXL1, LRATD1, LRRC17, LRRC71, LRRN1, LSS, LUM, MDFI, MDH1, MGST1, MID1IP1, MLEC, MLXIP, MLXIPL, MMP15, MPC1, MSRB1, MST1, NCALD, NFKBIA, NID2, NIPSNAP1, NLGN1, NRIP3, OTULINL, P4HA2, PCK1, PCYT2, PDE1B, PDE2A, PDK4, PDPN, PFKFB1, PFKFB3, PHYH, PI16, PLXNA4, PPP5C, PRNP, PYCR1, QPCT, QPRT, RARRES1, RCN1, RCOR2, RGS1, S100G, S1PR3, SBDS, SELENBP1, SERTAD4, SFRP4, SFXN2, SLC16A1, SLC25A4, SLIT2, SNAI1, SOD2, SREBF1, STMN2, TALDO1, TFRC, TGM5, THBS1, THRSP, TMCC1, TMEM182, TRIB1, TSPAN15, TXNIP, UCP2, UNC13C, VCAM1, VCAN, VEGFA, VNN1, VSIG8, VWF

Column: pone.0222954.s012.docx-0-S7_Table_Genes_differentially_expressed_at_16_WKPP_as_compared_to_1_WKPP_in_SNEB_animals
Caption: **S7 Table**  Genes differentially expressed at 16 WKPP as compared to 1 WKPP in SNEB animals.(DOCX)  Click here for additional data file
Genes (8): ADIPOR2, FABP4, GASK1B, HCRTR1, PERP, PHYH, RGS7, SPRY4

Column: pone.0222954.s017.docx-0-Symbol
Caption: **S12**  List of differential expressed genes between -4 and 1 week peripartum in adipose tissue of cows with SNEB (severe negative energy balance) highlighted as biomarkers with IPA and their links with reproductive parameters.(DOCX)  Click here for additional data file
Genes (22): ADRB2, ANPEP, APOA1, BCL6, CACNA1G, CDKN1A, CSF1, EIF4EBP1, FABP4, GPX3, IGFBP3, IL6R, INHBB, LDLR, PDPN, PFKFB1, PHYH, RARRES1, SLIT2, SOD2, SREBF1, THBS1

Column: pone.0222954.s010.docx-0-S5_Table_Genes_differentially_expressed_in_MNEB_animals_at_16_WKPP_as_compared_to_1WKPP
Caption: **S5 Table**  Genes differentially expressed in MNEB animals at 16 WKPP as compared to 1WKPP.(DOCX)  Click here for additional data file
Genes (36): ABCA9, ANXA5, ANXA7, ANXA8L1, ARHGEF28, BHLHE40, CTNS, DSE, DSTN, EID1, FMOD, GAPDH, H1-2, H2BC21, H3-3B, HSP90AA1, ICAM3, IGFBP6, LBH, LGALS1, MGST1, NOTCH4, PCOLCE2, PDK1, PGAM1, PLN, RERG, SCD, SERPINE1, SMIM19, SSR4, THY1, TMX4, TXN, VASN, ZSWIM8

Column: pone.0222954.s016.docx-0-Symbol
Caption: S10 and **S11**  List of differential expressed genes between 1 and 16 weeks peripartum in adipose tissue of cows with MNEB (moderate negative energy balance) highlighted as biomarkers with IPA and their links with reproductive parameters.(DOCX)  Click here for additional data file
Genes (10): ANXA5, GAPDH, H3-3B, HSP90AA1, LGALS1, NOTCH4, SCD, SERPINE1, THY1, TXN

Column: pone.0222954.s008.docx-0-Gene
Caption: **S3 Table**  List of primers (Bos Taurus) used for RT-qPCR.(DOCX)  Click here for additional data file
Genes (21): ADAMTS4, ANO4, C1QTNF1, CCL21, CCR7, CPS1, FGF14, HIF3A, MAPK10, POSTN, PPIA, RASGEF1A, SDHA, SERPINE1, SERPINF1, SNAP91, STAB2, TF, TRPM8, UXT, VASN

Column: pone.0222954.s019.docx-0-Symbol
Caption: **S14**  List of differential expressed genes in adipose tissue between cows with SNEB (severe negative energy balance) and cows with MNEB (moderate negative energy balance) at 1 week peripartum, highlighted as biomarkers with IPA and their links with reproductive parameters.(DOCX)  Click here for additional data file
Genes (34): ACAT1, ANXA1, ANXA2, APOD, BMPR1B, CANX, CFTR, CPS1, CYP1B1, DUSP1, EIF1AX, ENO2, FITM2, FOS, GC, GHITM, GPX3, HP, HSP90AA1, IGF2BP3, KRT5, LBP, LDHB, MAP1LC3A, MIF, NOS2, PDHA1, PRDX6, PRODH, RBP4, SOD2, STAB2, TG, VIM

Column: pone.0222954.s015.docx-0-Symbol
Caption: **S10**  List of differential expressed genes between -4 and 1week peripartum in adipose tissue of cows with MNEB (moderate negative energy balance) highlighted as biomarkers with IPA and their links with reproductive parameters.(DOCX)  Click here for additional data file
Genes (115): ACAT1, ADAMTS10, ADAMTS2, ADGRD1, ALOX5, ANGPT2, ANTXR2, ANXA1, ANXA2, ARHGDIB, ATP2A1, BCAR1, BMPR1A, BTK, CANX, CARD11, CARD9, CCL21, CD44, CD52, CFB, CHI3L1, CKB, CLU, COL18A1, COL1A1, CR2, CST3, CTSK, DDX39B, DLG4, ECM1, EDN1, EGFL7, EMP3, ENG, ENO1, EPHA2, EPHX1, ERCC2, ERG, FBLN1, FLNB, FN1, FYN, GAPDH, GHITM, GLUD1, GNB3, GPI, GSN, GSTM3, GSTP1, HADH, HADHB, HNRNPDL, HP, HPGD, IDH1, IGF1, IGF2, IKBKB, ITGA2B, ITGA5, ITGB4, ITIH5, KIT, KITLG, KLK7, LGALS1, LGALS3BP, LMCD1, LYVE1, MAP3K12, MED12, MICALL1, MIF, MTA1, MYH10, MYH9, NOS3, NOTCH4, NQO1, NR3C1, NTRK2, NUCB1, NUMA1, PDGFRA, PEBP1, PLA2G7, POLD1, POSTN, PRDX6, PRRC2A, PSEN2, RBP4, S100B, SCD, SFRP2, SLC2A1, SMTN, SPARC, SULT1A1, TF, TGIF2, THBD, THY1, TIMP1, TLR4, TNFAIP6, TNFRSF4, TNNT2, TPI1, TPM1, XPC
